Paper: PMC9519970
Source: Rummagene, which extracts columns of genes from supplementary tables. Genes are given as human symbols even where the study used another organism, and not in the table's order.

Column: 41598_2022_Article_20435.nxml--Symbol
Caption: of their weights for the final ranking25. The comprehensive ranking generated by RefFinder ranked RPL**3**  Housekeeping gene ranking of all five algorithmsMean SDRPL36ALTMBIM6MORF4L2HPRT1SLC25A3GANABRPN2GUSBPRDN5COX7A2UBA52PRELID1YWHAZNDUFB10GAPDHATP5F1CHMBSPRKCSHUBA1B2M
Genes (20): RPL36AL, HPRT1, NDUFB10, TMBIM6, YWHAZ, MORF4L2, UBA52, COX7A2, PRELID1, GANAB, GUSB, B2M, GAPDH, HMBS, ATP5F1C, PFDN5, PRKCSH, SLC25A3, UBA1, RPN2

Column: 41598_2022_Article_20435.nxml--Gene
Genes (19): YWHAZ, GAPDH, GANAB, UBA1, SLC25A3, COX7A2, GUSB, RPN2, B2M, PRKCSH, MORF4L2, HMBS, ATP5F1C, UBA52, HPRT1, NDUFB10, RPL36AL, PRELID1, TMBIM6
